Paper: PMC3808698
Source: Rummagene, which extracts columns of genes from supplementary tables. Genes are given as human symbols even where the study used another organism, and not in the table's order.

Column: aging-05-653.nxml--Gene
Caption: SICS and LLFS, 10 SNPs reached statistically significant association after Bonferroni correction (p-value < 0.05/**2**)  SNPs that reached Bonferroni corrected significance in meta-analysis of results using additive, dominant and recessive models of Caucasian studiesTOMM40/APOECSF1RC9orf3SORCS1LMNAWWOXGPC6C2DCPSDEFB1
Genes (9): AOPEP CSF1R DCPS DEFB1 SORCS1 WWOX GPC6 C2 LMNA

Column: aging-05-653-s001.xlsx-suppl_table_1-Gene
Caption: was much larger when a 5% and 6% false discovery rate corrections were used (**Supplement Table 1**)
Genes (123): BABAM2 TTC6 LINGO2 ASIC2 CAMTA1 KCTD1 LARGE1 SOD2 TBL1XR1 NFKB1 OR56A1 PPP2R2B PREX1 SCP2D1 XDH GPC6 ADAMTSL1 ZBTB20 WDR72 PHYHIP CTNND2 AIF1 CSF1R SUMF1 SORCS2 SEMA6A MYO9B WRN CDKN2A CEMIP2 FAS SSPN CTNNA2 TNFSF8 CDK6 TRIM25 TUSC3 CARD14 EPB41L4B DOCK2 HS3ST3B1 CDK14 EBF3 OGDH SLC4A4 TEK GATA4 SORCS1 SYT13 FHIT KIF13B ANGEL1 ELL2 ENOX1 MEOX2 XKR6 RAD51B BTNL2 SOCS2 PITPNM3 CLYBL AOPEP DZIP3 WWOX ESRRG ZWINT VASH1 CEACAM16 DEFB1 RYR3 C2 MRTFA IL12A NR3C1 ITGA1 LYST LRP1B TOX TNFRSF11A PLEKHA7 CADM1 NFKBIE PLK3 DCPS NT5DC1 SLC6A7 CSMD3 METAP1 TBXAS1 CHST11 NAV2 UBE2H SYNE1 H6PD SH2D4A EIF4E3 ERGIC1 LMX1B NBEA DSG1 FGFR1 PRKN APBB2 DLGAP5 NDUFA11 CEP126 PROM1 PCNX2 KLRF1 GBA3 EQTN LMNA VPS13D MYT1L TENT4B SLC25A21 CGNL1 DOCK8 GIP PGPEP1 CTNNA3 RAD51D BTG3

Column: aging-05-653-s002.xlsx-suppl_table_2-Gene
Caption: statistical significance. Full details of the analysis that included the JCS set is in **Supplement Table 2**
Genes (10): ASIC2 CDK6 CEMIP2 WRN SLC6A7 TNFSF8 SUMF1 ITGA1 RYR3 CSMD3
